Paper: PMC11882966 (part 2 of 2)
Source: Rummagene, which extracts columns of genes from supplementary tables. Genes are given as human symbols even where the study used another organism, and not in the table's order.

Column: 41398_2025_3294_MOESM2_ESM.xlsx-Table_S23-Unnamed_2
Genes (1750): CTNNAL1, GM2A, TDRKH, LNPK, AQP11, CHMP3, EOGT, FAHD1, REXO2, GAA, PNPO, NFX1, ESYT2, UQCC2, TK2, FUCA1, HSD17B7, AGPAT5, NSF, GAN, GSDME, FABP3, CCDC25, HOOK1, SLC7A6OS, CD53, CARMIL1, TTC5, ETNPPL, RNH1, RDH13, SYTL2, CARS1, SH3GL2, EML2, OPA1, UQCR10, GSTZ1, GSTM1, TTC19, PRKCA, XYLB, HTR1A, NUDT5, DLGAP2, TXNDC5, MRPL1, TPD52L2, RWDD2B, DDHD1, SIRT3, TPD52L1, COQ6, RCSD1, CASP9, VPS13C, MAP2K2, ITPA, UBA2, ATIC, CNPY2, YWHAB, NMRAL1, NDUFAF2, AP2A2, LRIG1, PAICS, AADAT, LNPEP, BPNT1, FBXO6, TATDN3, PRODH, SND1, PANK2, QNG1, BCKDHA, TRAP1, DUS2, CNTN5, GFER, SLC25A10, IVD, LCLAT1, ERAP1, ABCF3, PAK4, BCAT1, SLC44A2, CLIP2, IAH1, TMEM109, TESC, C2orf69, ARHGEF37, GSTO1, PDXK, EFEMP1, NDUFA6, DOCK7, PACS1, GRHPR, CDC42BPB, DEPDC5, RPE, SNX16, PYCR3, HSD17B4, SGIP1, MCTP1, PTER, CDS2, SIK3, WIPI1, NRIP2, CST3, RAB37, MYOM2, CDH6, PPP1R14C, TFB1M, WBP2, PRPSAP1, METTL26, TP53I3, MEAK7, RGS6, STAMBP, YOD1, AMPH, PDLIM5, CYB5R3, TXNRD1, MYH14, TANGO2, IRAG2, MTHFR, MRS2, ALCAM, PMPCB, RAB8A, GMPR, DPCD, IDNK, NME1, ETFRF1, RNF141, THSD7A, GCDH, PLCXD3, CALB2, GLO1, ALG8, ITGA1, ACTN2, CORO2A, CRACDL, ANXA5, FARS2, ALDH9A1, OPALIN, TPD52, TSPO, INPP5E, MTRR, FAM177A1, TMEM38A, OSBPL11, H1-0, NIPSNAP3B, BDH1, FLNB, DBNL, TRIM25, EML1, SCGN, IFT27, CAMK2G, SRPRA, ECH1, PAAF1, CD200, IRAG1, KBTBD3, SRA1, BORCS5, SDSL, SLC39A12, PAWR, GMPS, C3orf18, ACOT8, SEC23A, FNDC3A, AUH, MON1B, GNAZ, SNUPN, PPP1R16A, ACSL1, EML4, RAB40C, ASAP3, NMRK1, SMUG1, AP5M1, FSCN1, LGALS8, PARL, TPRG1L, ARHGAP25, KYAT1, RASAL1, PDK1, DPH1, IDH2, SAA2, DHODH, DNAAF10, STX1A, TXNRD3, PEBP1, LYRM4, SELENOO, CAPN5, ODR4, CYBRD1, MBLAC2, TECPR2, MGST1, EFR3A, GYS1, LRRFIP1, GCLM, NUB1, PCYOX1, COLGALT2, FAM114A2, SBF2, FLNC, TTLL12, EIF2AK4, LLGL1, MICU1, ALG11, HSP90B1, TRPT1, ANKRD16, FAM185A, SKIC2, CYBC1, GPR37L1, NTM, SNX6, SNX15, APRT, KALRN, MIMS2, IDH3A, TMEM120A, PTGR1, QDPR, S100A1, NT5E, PON1, WDR41, MMAB, S100A4, CHORDC1, PTGES, HINT3, NADK2, NOSTRIN, FHIP2B, PCNT, TRNT1, ERCC2, DIS3L2, TIMM44, ANO6, NAP1L4, SIDT1, MRPL9, PNKD, ACAA1, AKR7A2, ACBD5, SULT1A1, SLC25A29, NDUFS1, PLCG1, AVEN, GPX1, GALC, NRP2, DCUN1D1, NLRX1, FUCA2, ANO5, UCKL1, GDPGP1, NKIRAS1, SBF1, VPS13A, CCDC32, IMPA1, WDR17, STK39, PDLIM4, NCEH1, TMEM141, SIRPA, HEXD, MIPEP, LMAN2, CCDC93, ERO1A, EPM2A, GCSH, PANX1, AIFM3, MBLAC1, EPB41L2, UAP1L1, NUCB2, FRMD5, NT5C, GOT2, ATAD1, AFDN, TMEM132A, GGA3, KCNAB2, DCAF6, TRAF3, LYN, MISO1, PGD, CLGN, WDSUB1, RAB29, ESD, SRR, MTAP, DSTYK, SLC33A1, CAT, TEFM, IST1, SHMT1, TYK2, RIGI, SEC14L2, IDH1, HHATL, STMN4, SLC27A2, ERC1, IFIT5, DUSP3, VPS36, COQ3, ABHD10, ALG1, ZMPSTE24, PITRM1, BLTP3A, PLCB3, MCEE, LACTB2, VKORC1, FAAH, TEX264, SELENBP1, PIN1, SARDH, TARS3, NID2, ARL2, ULK3, HMGCLL1, CLYBL, TGOLN2, TXN, EPHB2, BID, THRAP3, HINT1, NAXD, PDIA4, COA4, TMEM51, BDH2, CYSTM1, KYAT3, FBLN7, HDDC3, RAD23B, SARS2, DUSP19, PSPH, PARS2, GUF1, B3GAT3, ARSB, NENF, OSGEP, NUDCD3, AACS, CNDP2, PAPLN, CANX, PDE1A, GALT, SUMF2, COPS7B, MON1A, TMEM70, TMED5, MGARP, ADI1, TAB1, ADK, GSTM2, NME7, CLPB, PLA2G4C, COMTD1, SEC24C, TBC1D22A, TSPAN9, LIPT2, DLD, MELTF, GFRA1, MTHFS, NMNAT3, SCP2, MANF, SARM1, TRPM4, ROCK2, SGSH, CACNA2D2, TMEM230, VWA8, PSMG1, ACSS3, LXN, TSPAN2, KRR1, SOD3, CDC37L1, THOP1, IGSF21, RCN1, CTNND1, PAFAH1B2, KIF21B, BCAN, MRPL39, MXRA7, RRM2B, CMC2, MESD, GNPDA1, MIX23, HSP90AB1, HEBP1, DNAJC10, MFF, ALKBH4, KCTD10, HIBCH, ANKRD36C, UVRAG, MVD, PTPN18, PPA1, PYGM, WARS1, RUVBL1, HDDC2, C2CD2L, DECR1, SLC13A5, ADSS1, CA14, PCK2, SENP8, ANXA3, FN3KRP, TMCC2, ADH1B, MPZL1, ANGEL1, MRPL10, AGPAT3, SH3PXD2B, CD109, SLC15A2, ENO1, RPL13, GDAP2, CAMKK1, SLC25A19, NDUFAF1, P4HB, STAU1, PGM3, ACY3, SEMA4D, CYB5R2, STING1, HACD2, MMUT, MICAL1, DLG1, PISD, GNB1, INPP1, ATP5PO, ZNF622, CD274, ALDH4A1, DPP10, DMAC2L, SH3BGRL3, CPNE2, GUCY1A1, YARS2, OSTM1, DPP3, TKT, ACE, GTF3C3, MEGF9, RILPL1, AFG1L, ADHFE1, ITM2C, PRDX1, CACNA2D3, PIP4K2A, FNBP1, GOSR2, DGUOK, DCTD, HLCS, WDR48, RAB5B, DCC, C9orf78, C2orf76, DIAPH1, GREM2, DHRS7B, WWOX, PARP10, AKAP12, STX17, ICA1L, PPOX, LMOD1, WARS2, KCTD5, PLCB1, PUSL1, LCMT1, ETFB, DOCK9, AAMDC, DGKA, EIF2B5, ACAP2, DAGLB, FAM162B, GSTT2B, RBP1, PLEKHA1, UBE2F, HIBADH, LHPP, ACADVL, PTGFRN, NUDT12, DNM3, MPI, CFHR1, LETMD1, HARS1, RAB27B, TAPT1, TRAPPC5, ICA1, RAPGEF3, GBA2, MLYCD, GGH, PKIB, TMEM33, NQO1, NARS2, CRTAC1, ECM1, THEM4, SDHA, TAGLN3, LRP4, TTYH3, LYZ, PNMA8B, STEAP2, PTPMT1, PI16, ENDOD1, EVI5, STRN, FBXO22, CCDC127, PRDX3, UFSP2, CNPY4, MTMR7, SKIC3, LEMD2, LPA, NRSN1, PGAM2, CES1, MYO6, PPTC7, ABHD11, PYROXD1, NCOA7, COA7, CPS1, WASHC2C, KSR1, ARHGAP44, ADGRG1, LDAH, UCHL3, RINT1, SLC25A24, FLCN, ALDH6A1, TMEM25, PPM1F, ADA, SNAP47, LRRC8A, NDUFB2, RMDN3, NT5C1A, PLXNA2, CRYL1, APOL2, HACD3, CHI3L1, GPR180, DNAL1, RANGAP1, ARMC10, PLSCR1, CCDC6, SCAMP5, CDK18, ACOT7, RABGGTB, ACOT1, HOGA1, ATP23, TMEM229A, SRSF9, INPP4B, COX15, HSD17B11, TMEM266, FASTKD5, EPHX1, GLRX, SCYL1, SWAP70, PGS1, GANAB, DGKG, CPNE3, SNAP91, HYI, HCLS1, SLC4A8, PIH1D1, MPST, CSTB, ORAI2, DIPK1A, SLC24A4, ENDOG, BHMT, TIMCC, SLC25A13, SLC17A6, BPHL, PLS1, RASA1, CMBL, TMA7, TBCC, LIAS, MCAT, CLPP, COG7, CYP4F11, FAM234A, AARS2, TAOK3, LSM6, GART, DAB2IP, SSBP1, EHD1, MYCBP, SYNE1, DHRS1, JMJD7, LMCD1, APOH, BNIP1, TECPR1, AKR1A1, ME3, SYNM, POGLUT1, MPP7, PSMF1, VSTM2A, MYO18A, GPC5, NNT, CAND2, TRPM3, PENK, DIP2B, PDIA3, FARP2, PLSCR4, PLEKHG3, IGFBP7, APIP, CCZ1B, PRORP, CPT1A, CPT2, GMFB, TFAM, CMPK1, RNPEP, CBR1, SAMD4A, TDRD7, TIPRL, MBOAT7, PHF3, TNFAIP2, ANXA11, EEF1AKMT1, ASL, SLC20A2, CHN2, GTPBP10, NPEPL1, TRMT11, NHLRC2, AKR1B1, TRMT61B, NUDT15, TMEM245, ZC2HC1A, PHGDH, EIF2B3, CPPED1, GOLGA3, SLC25A15, BCS1L, CAPN2, SCRN1, TNS3, TBC1D1, MTG2, BLVRB, ADCY3, ACTN1, TAC1, ANO3, NOP9, ARHGAP12, GLS, DGLUCY, DISP2, EPDR1, FAF1, ADSL, CA4, RDH11, KATNAL1, QRSL1, HTT, KCTD8, TAMM41, GSTM3, S100A13, PBLD, GLRX5, VAT1L, COMT, POMGNT2, CRYZ, NAXE, YES1, SAT2, AGL, SLC6A17, VAMP1, CARHSP1, NIPSNAP1, PLEKHM2, AP3D1, SUCLG2, CD82, RIOX2, SLK, MAP1LC3B, COQ7, CHKB, ABCG1, PSMB9, PSEN1, NAPB, SNX25, LGALS3, NT5C2, WIPF1, RMND1, EFNA3, EPG5, PAM16, ANXA6, CD2AP, ADCK1, AK4, NAGK, LYSMD1, ARNT2, CAST, MRM3, PON2, ATP13A2, MADD, DDX18, MSRA, LY6H, SHPK, SPATA20, NOS1, ISOC1, COX7A2L, TMED8, HARS2, LACTB, DCK, PDCD6IP, ACOX3, NANS, DPY19L1, CXADR, GCAT, DNAJB1, RLBP1, MTHFD1L, PPAT, FKBP1A, PNOC, TPPP3, C19orf53, MACF1, TSLIG3C, GFM2, HBG2, TUBA8, RAPH1, SNPH, EXOC6B, CAMK2D, GRWD1, NME1-NME2, NUDCD2, SLC2A5, PLXND1, FLAD1, MSMO1, VPS4A, ABHD6, GOPC, ZFYVE1, ACADS, CAB39L, MLEC, ARSA, CORO1C, SDHAF4, CYP4X1, NPM2, P2RX7, FCSK, TPMT, FAH, HADH, ANPEP, OLA1, ACTR1B, SHD, TMCC3, LIMS1, VWA5A, ACSF2, PREX1, ACYP1, LRPPRC, CDC42BPA, PIK3IP1, PALM2AKAP2, CRAT, PPCDC, NUDT16, PNPLA7, ANKRD29, NUDT14, CZIB, CPNE8, PLEKHA2, PLD2, MOCS1, GNG8, ADO, SMIM12, MPZ, NAPA, PIK3CD, CRYBG3, RASGRF1, OXLD1, PTPRJ, MTPAP, SYNJ2, ATL3, DPYSL5, TRPV2, SORCS1, TXNDC17, TATDN1, PCMT1, UGT1A6, ALDH5A1, VASN, DCUN1D2, NFAT5, CTSF, ENPP4, NRP1, IQGAP1, HEBP2, ADPGK, DBT, CERS4, SQOR, ASRGL1, LRPAP1, SDF4, HSPA13, ACAA2, ADSS2, EEFSEC, VWA1, PLCL1, PABPC4, SLC30A9, NUDT6, NECTIN1, DCPS, ELP1, PIP5K1B, DHRS4, HLA-DRB1, ZC3HAV1, PVR, NUAK1, ABHD12, DDAH1, MSTO1, SERPINB8, ETFA, CADPS2, BCL2L13, FAS, NASP, AAK1, ARL3, ALDH1B1, RPA2, SLC7A6, CRK, THUMPD3, SAMHD1, TSFM, RPA3, ACAD11, JAM2, DOC2A, CHGB, ALDH1A3, INPP4A, CISD2, H6PD, CPNE1, PLEKHB1, HMGCL, SFXN5, RAB5A, PAG1, DCAKD, PTGR3, SERPINB9, PIP5KL1, SLC16A1, CCDC90B, THBS4, CEMIP2, TBC1D15, EXOG, KCNJ9, PGAM5, PFKP, MX1, TRAPPC12, LANCL1, IBA57, PLXNA1, MMS19, TPP2, SGTB, PHYHD1, AP3B2, PEPD, PSMB4, BKGD, DARS2, UBXN2B, ATP1B3, APPL2, MDP1, CYB5R1, ALKBH7, ETFDH, CCDC92, LIG3, FSD1, RSU1, SYNPO2, BLMH, PTPRA, CAPG, MOGS, ARL6IP5, CHL1, MKRN1, SSTR2, SLC1A4, AGPS, LMBRD1, ASAP2, TTL, STAM2, LYRM9, OSBP2, AKR7A3, NFU1, RIPOR1, MTRF1L, CSE1L, AMACR, TMEM94, TBCD, ELP3, NDUFAF6, UNC45A, ITGAM, CPVL, RHPN2, OXNAD1, MAP1S, EFCAB7, ACSS1, CCM2, SPARCL1, MECR, AK5, PAM, MAN2C1, SLC7A8, NDUFB9, HNMT, EIF4E3, NAPRT, TSPAN15, MRPS27, AMPD3, ALDH18A1, CGREF1, CLN5, SPR, UROD, QPCT, BAIAP3, UFL1, EMB, LONP1, CPLX1, COA6, ACAT2, SNX32, EPN2, SCN4B, TMEM106B, S100B, HAGH, CFAP410, GGPS1, CTU2, ELP2, LUZP1, ARHGAP21, FAM171A1, MAPDA, PRKCD, TMEM127, RALB, AS3MT, RHOT2, RAF1, ATG7, CPNE4, ASS1, CPOX, FAHD2B, PACSIN3, NSUN2, LARS1, BBOX1, DUT, CAMKK2, ADAM10, SLC6A7, NECAB2, MMAA, RRP12, TMEM231, KHK, RUFY1, TIMM21, GIMAP4, DNAJC6, WIPF3, ARMC6, SORD, PYGB, SV2C, GNB1L, CENPV, CRPPA, SURF1, CYP7B1, SLC25A22, SCFD1, CDC16, FARSB, SNX5, NCAM2, CNTNAP3, FXN, CTPS1, CHMP4A, SCRG1, CLCC1, DYSF, ISYNA1, NAV1, PPP3CC, ANXA2, HEMK2, DBR1, UMPS, PEX6, IQSEC3, PLGRKT, DNAJA4, EHD4, CWF19L1, PTK2B, PLEKHA6, PLD1, EMILIN2, TM7SF2, LPIN1, SRI, PGM2L1, RECQL, ABCA5, RASA4B, HEXB, RDX, HLA-B, ANKMY2, SCCPDH, LRRC40, SFXN4, FOXRED1, MTNAP1, MRE11, TST, PACSIN2, RARRES2, STARD5, DNLZ, LYPLA2, CRYZL1, ISLR2, RAB3GAP2, GDE1, FAIM, CAPRIN1, HDGF, SLC12A6, TMEM175, GLRX3, CNTN2, SH3BGRL2, LSS, LRP1B, RABEP1, ACOT11, ABCB8, PPIL3, LYRM2, FDXR, RIDA, FN3K, GABRB1, ECHDC1, GLUD1, ABCB6, SUCLG1, UROS, RAB3IP, GLRA3, DCXR, B3GLCT, NQO2, THTPA, PPL, TNC, ABCB9, SDR39U1, PSMD5, MIF, FAIM2, C1QBP, EXOC6, STON2, QTMAN, PDXDC1, GLB1, SLC25A12, NTPCR, FOLH1, COQ9, CBR4, MTIF2, ARL2BP, ITGA6, PSAT1, WDFY1, STX8, EPHX2, UQCC6, GNAQ, CSDC2, TXNL4A, PPA2, FSD1L, HMBS, SMCR8, NWD2, MCUB, CDH19, PPIL1, SUSD5, FTO, ERLIN1, AKR1C3, PFKL, POR, SCRN2, ARHGEF10, VAPB, LAMC1, GSTM5, FBP1, KCNK15, TBC1D10A, SPRED1, ISOC2, NUP210, CPT1C, RIC8A, OSCP1, DUSP23, BOLA1, LMAN1, DECR2, DNAJC11, PPP2R5B, ARHGEF25, RELL1, PNP, OMG, ACADM, PGP, PTPA, ABCG2, PRKCB, CARM1, MERTK, PGM2, RTF2, HRAS, MCCC1, NAAA, ART3, CD14, SERGEF, PLCD1, FPGT, EIF2A, PGM1, ALG5, RWDD1, XRCC1, ARMC9, ASPH, FAM221A, ERICH5, SMCHD1, PFKM, AP4E1, ADCY9, FGGY, LSP1, SLC41A3, TRIM4, RAB24, XRCC6, CACNA2D1, RELCH, ANKLE2, NIT1, NOPCHAP1, STOM, HSCB, ADD1, GDAP1, TPBG, SACM1L, GRN, SLC2A11, CDA, TMTC4, TSPAN14, CYB561, LRRC57, FAM47E-STBD1, LIN7A, STX4, SLC25A32, PCYT1A, DPYSL4, SLC14A1, ELAPOR1, FASTKD4, LMO7, SYNPR, FTSJ3, HIP1R, ORC4, ACAD8, CD38, FARP1, TRAF6, KIFBP, CTSD, UGDH, TMEM150C, ACLY, HSDL2, ADPRHL1, STAT6, PLEKHO2, PACSIN1, MAP1LC3A, CDS1, LYPLAL1, ALDH7A1, CISD1, THG1L, MTERF4, NIT2, CRELD2, CCDC136, CALU, RFK, ALAD, RAB23, UBQLN4, TYW5, VWA7, PREP, CTBS, EFHD2, TELO2, PAK1, ETHE1, NT5C3B, NIF3L1, PTGR2, ACP6, CEP41, L3HYPDH, TOM1L2, SPAG7, ECHS1, GPT, GPSM1, RCHY1, RABEPK, SSH1, PSMD9, CCS, GCA, TTC38, PRMT3, CORO7, MAPRE1, ASPHD1, STXBP5L, HACL1, EGFR, PDE4C, HTATIP2, RANBP6, SNCG, CAMLG, AK3, FAM151B, CCDC91, ISLR, C5orf22, DTYMK, NDUFAF5, RPAP1, BLTP3B, NT5C3A, PCYOX1L, MYORG, SCO2, ASAH1, GPRIN3, DENND4C, SCLY, SOD2, GPD1L, HBS1L, MOXD1, VPS50, GAS2L1, TMEM143, REEP6, PGGT1B, DHRS7, CDH13, TBCB, CTSZ, C15orf40, DNM1, PPP2R2A, WASHC4, LZTFL1, SPRYD4, ATP13A1, ATG2B, RBBP9, LIME1, CPM, CRYM, D2HGDH, PCP4L1, RHOQ, PPID, SIRT5, UBE3B, ALDH16A1, PLIN4, DHTKD1, PLOD2, RTN3, ARAP2, PLIN3, ROBO1, PDF, LARS2, RETREG2, COA1, FDPS, NT5DC3, ABCA8, ACOT4, SLC16A7, IGFBP2, PTRH1, RHBDF1, SYN3, CAMK1G, L2HGDH, FRRS1L, PPP2R5C, GSTM4, CHMP1A, OPA3, PRKN, COX20, GDPD1, MICAL3, CARS2, TFG, TBC1D13, SNX1, LIMK1, SERAC1, SKIC8, TREX1, INPP5D, TARS1, FOCAD, NUDT19, ALDH2, POGLUT3, FAM120B, NHERF2, ERAP2, VIPAS39, PMM2, MPPED2, BORCS7, FYCO1, KLHL3, TIMM9, SIRAL1, FER, SCRN3, AAGAB, ATE1, DNAAF9, GSS, GPX4, COG6, ACADSB, OCLN, COX11, AARS1, EARS2, GGCT, DGKQ, GRID1, SLC5A6, SESTD1, DPP7, GALM, ACOT13, RAB3B, NFXL1, SEC23B, FABP1, USP8, ADH5, IGLON5, CA8, C2CD2, IQSEC1, TMEM179B, COQ5, PPIH, TAX1BP3, STX6, SAMM50, NUMB, HSD17B12, IFIT2, BTN2A1, NUDT2, MRAS, RCAN1, SNX19, NUDCD1, DTNBP1, MLF1, DEPTOR, SFXN3, MAP6, RASA2, PDE1B, FLOT2, TBC1D4, MKRN2, HDHD2, RPS9, SEC23IP, DCPH1, FDX2, HDHD3, QPRT, CTSH, GFUS, MTFMT, ENTPD2, GDI2, PDLIM2, STXBP6, NXN, ABCC8, RIPK2, ECI1, APMAP, MAN2B2, GFM1, HACL2, FECH, PDE2A, ATG4B, IDUA, NIPSNAP2, GSKIP, OXSR1, TMEM43, PLPP6, MGMT, CHRM3, TBC1D9B, PFAS, ACO1, MAPK10, ATAD3A, GNA12, TUBA4A, DDT, RRM1, NEK1, TRIM65, ARB2A, ACAD9, EVI5L, PDPR, HOMER2, AKR1C1, MFSD11, PRKG1, EPS8, PDK2, DAAM1, EGLN1, KCTD21, TBC1D5, CNNM2, TSTD1, TPP1, ACP1, HAAO, RETSAT, BTN3A3, DIP2A, DDAH2, AMZ2, NUBPL, TMEM177, MTHFD1, HDHD5, RMDN1, BLVRA, MRI1, LPCAT2, RAB3C, PANK4, MDH2, SUSD2, IQCB1, KIAA1549, COX17, NIPA1, GAMT, HINT2, PRTFDC1, CHCHD6, UPF3A, GSTP1, ME1, RFT1, ALPL, ECI2, ENPP6, GAK, SORBS3, GPNMB, TMEM65, FAM131B, ACSF3, THNSL2, ZDHHC20, BLOC1S2, ARHGAP32, GMPPB, RRAS2, CALCOCO1, CTSB, RAB8B, PPP1R3G, NEK4, PLEKHF2, CBR3, PLCD3, GRAMD2B, SVIP, STX2

Column: 41398_2025_3294_MOESM2_ESM.xlsx-Table_S24-Table_S24_SMR_analysis_of_global_folding_index_based_on_brain_pQTL_data; 41398_2025_3294_MOESM2_ESM.xlsx-Table_S24-Unnamed_1; 41398_2025_3294_MOESM2_ESM.xlsx-Table_S25-Table_S25_SMR_analysis_of_global_intrinsic_curvature_index_based_on_brain_pQTL_data; 41398_2025_3294_MOESM2_ESM.xlsx-Table_S25-Unnamed_1; 41398_2025_3294_MOESM2_ESM.xlsx-Table_S26-Table_S26_SMR_analysis_of_global_local_gyrification_index_based_on_brain_pQTL_data; and 5 more
Genes (23): DOCK9, PPA2, MSTO1, RHOQ, RAB5B, STX1A, ACADVL, PSMD5, RAB29, FBLN7, CTNNAL1, RSU1, DUS2, PLEKHA1, DCUN1D2, UBQLN4, SRR, GLS, MAPRE1, PLCG1, NADK2, CACNA2D2, CNNM2
